Paper: PMC9399637
Gene lists read by software from the paper's tables and supplementary files (Rummagene). Names were converted to human gene symbols, whatever the organism studied; row order is not kept.

Column: Table_1.xlsx-Table_S3-Candidate_ferroptosis-related_gene_set_2
Caption: from these significantly enriched terms/pathways, named candidate FRG set #1 ( Figure 2A ; **Supplementary Table S1**)  Click here for additional data file
Genes (793): A4GALT, ACACA, ACKR1, ACOX2, ACP3, ACP5, ACSF2, ACSM1, ACTA1, ACTA2, ACTC1, ACTG2, ACTN1, ADAM33, ADAMTS1, ADAMTS4, ADCY5, ADGRA2, ADGRF5, ADRA1D, AFAP1L2, AKR1B1, ALDH1A2, ALDH2, ALOX15, ALOX15B, AMACR, AMOTL2, ANG, ANGPT1, ANGPTL4, ANKRD34B, ANKRD35, ANKRD65, ANO7, ANPEP, ANTXR2, ANXA1, ANXA2, ANXA6, AOC1, AOC3, AOX1, APLN, APOBEC3C, APOL1, AQP1, AQP3, AREG, ARFGEF3, ARHGAP23, ARHGEF25, ARHGEF26, ARID5A, ARL4C, ARL4D, ARMCX1, ASB2, ATF3, ATOH8, ATP11A, ATP1A2, ATP2B4, AVPI1, AXL, AZGP1, B3GNT3, B3GNT6, B3GNT8, B4GALNT4, BDH2, BEX1, BHLHE40, BHMT2, BIRC5, BMERB1, BNIPL, BOC, BST2, BTG2, C11orf96, C12orf75, C16orf89, C19orf33, C1QTNF1, C1R, C1S, C1orf54, C3, C3orf70, C7, C8orf88, CA11, CA3, CACHD1, CACNA1D, CACNA1H, CACNG4, CALD1, CAPG, CAPN6, CAPNS2, CASQ1, CASQ2, CAV1, CAV2, CAVIN1, CAVIN2, CAVIN3, CBX7, CCDC3, CCDC69, CCDC8, CCK, CCL19, CCL2, CCL21, CCL4, CCL5, CCN1, CCN2, CCND2, CD14, CD177, CD200, CD248, CD38, CD40, CD69, CD74, CDC20, CDC42EP3, CDC42EP4, CDC42EP5, CDH3, CDK1, CDKN1A, CEACAM1, CEBPB, CEBPD, CES1, CFB, CFD, CFH, CFL2, CFTR, CH25H, CHGA, CHI3L2, CHRDL1, CHRM1, CHST2, CHST3, CIB2, CKM, CLDN1, CLDN5, CLEC3B, CLIC6, CLIP3, CLU, CNN1, CNN2, CNTN1, COL10A1, COL14A1, COL16A1, COL17A1, COL23A1, COL2A1, COL4A6, COL6A1, COL6A2, COL7A1, COL9A2, COPZ2, COX7A1, CPA6, CPAMD8, CPXM1, CRABP2, CRISP3, CRISPLD2, CRYAB, CSF1, CSF3, CSPG4, CSRNP1, CSRP1, CST1, CST2, CSTA, CTF1, CTSB, CX3CL1, CXCL1, CXCL17, CXCL2, CXCL8, CXCR4, CYBA, CYP27A1, CYP3A5, CYP4B1, CYTL1, DACT3, DCN, DEFB1, DES, DKK1, DKK3, DLK2, DLL1, DLX1, DMKN, DMPK, DNAJB4, DNAJB5, DNASE2B, DOK4, DPT, DPYSL3, DSC3, DST, DUOX1, DUOXA1, DUSP1, DUSP2, DUSP5, ECRG4, EDN1, EDNRA, EDNRB, EFEMP1, EFEMP2, EFHD1, EFHD2, EFNB1, EFS, EGR1, EGR2, EGR3, EHBP1L1, EHD2, EMILIN1, EMP1, EMP3, ENHO, EPAS1, EPCAM, EPHA2, EPHB6, ERG, ETS2, EVA1C, EYA1, F10, F5, FABP3, FAM107A, FAM110D, FAM117B, FAM3B, FASN, FAXDC2, FBLN1, FBXO17, FBXO2, FCER1A, FERMT2, FGFBP1, FGFR2, FHL1, FHL2, FILIP1L, FLNA, FLNC, FLRT3, FOLH1, FOS, FOSB, FOSL1, FOSL2, FOXC1, FOXF1, FOXQ1, FRMD6, FST, FXYD6, FZD7, FZD8, G0S2, GABRE, GABRP, GADD45A, GADD45B, GAS1, GAS6, GATA3, GBP1, GBP2, GEM, GGT6, GJA1, GJB3, GJB5, GJC1, GLB1L3, GLIS1, GNAL, GNAZ, GNG11, GPR160, GPR183, GPR87, GPRASP1, GPRC5B, GPX2, GPX3, GRIN3A, GSN, GSTA1, GSTM2, GSTM3, GSTM4, GSTM5, GSTP1, GYPC, H2AC25, HAAO, HBB, HBEGF, HEPH, HLA-A, HLA-DOA, HLA-DPB1, HLA-E, HLA-F, HLF, HOXD10, HOXD11, HOXD13, HOXD9, HPN, HPS1, HPSE2, HSD17B13, HSD17B6, HSPB1, HSPB6, HSPB7, HSPB8, ID1, ID3, ID4, IER2, IER3, IER5, IFI16, IFI27L2, IFITM1, IFITM3, IGFBP4, IGFBP6, IL17RE, IL33, IL6, INKA1, INMT, INSM1, IQANK1, IRAG1, IRF1, ITGA5, ITGA7, ITGA8, ITGA9, ITGB4, ITGB6, ITIH5, ITM2A, ITM2C, JAM3, JAZF1, JCHAIN, JPH2, JPH4, JUN, JUNB, JUND, KANK2, KCNAB1, KCNC2, KCNJ8, KCNMA1, KCNMB1, KCNN2, KCTD14, KHDRBS3, KIAA1210, KLF10, KLF2, KLF4, KLF5, KLF6, KLK14, KRT13, KRT14, KRT15, KRT16, KRT17, KRT19, KRT23, KRT4, KRT5, KRT7, LAMB3, LAYN, LCAT, LCN2, LDAH, LDB3, LDHB, LGALS1, LGALS3, LGALS3BP, LGR6, LIF, LIMS2, LMNA, LMOD1, LPAR1, LRRN1, LSAMP, LTBP4, LTF, LXN, MACIR, MAFF, MAL, MAOB, MARVELD1, MASP1, MATN2, MCAM, MEIS2, MEIS3, MET, MEX3A, MISP, MME, MMP14, MMP2, MMP28, MMP7, MPP2, MPZ, MPZL2, MRC2, MRGPRF, MSLN, MSMB, MSN, MSRB3, MT-ND6, MT1A, MT1E, MT1F, MT1G, MT1H, MT1M, MT1X, MT2A, MXRA7, MYADM, MYBL2, MYBPC1, MYH11, MYH7, MYL1, MYL2, MYL9, MYLK, MYO6, MYOCD, MYOF, MYZAP, NAALADL2, NBL1, NCAM1, NCAPD3, NCOA7, NCS1, NDP, NDRG2, NEFH, NES, NEXN, NFIL3, NGFR, NKAIN1, NNMT, NR4A1, NR4A2, NR4A3, NTF4, NTN1, NTN4, NUSAP1, NYNRIN, OGN, OLFM4, OLFML2A, OLFML3, OR51E2, ORM1, ORM2, OXER1, P2RX1, P3H2, P3H3, PAGE4, PALLD, PARM1, PCDH7, PCP4, PCP4L1, PDE3B, PDE5A, PDGFC, PDK4, PDLIM1, PDLIM4, PDLIM7, PDPN, PDZK1IP1, PDZRN4, PEBP4, PENK, PER1, PEX10, PGAP4, PGC, PGM5, PHLDA1, PHLDA3, PHYHD1, PHYHIP, PI15, PI16, PI3, PITX1, PKP1, PLA2G2C, PLA2G7, PLAC9, PLAU, PLEKHO1, PLEKHO2, PLIN4, PLN, PLP2, PLPP3, PMP22, PNCK, PODN, POPDC2, PPP1R12B, PPP1R14A, PPP1R15A, PPP1R3C, PRDM8, PRELP, PRIMA1, PROK1, PROM1, PRR16, PRRX1, PRRX2, PSCA, PTGDS, PTGER2, PTGIS, PTGS1, PTGS2, PTN, PTPRT, PYCARD, PYGL, PYGM, QPRT, RAB34, RAB7B, RALGAPA2, RARRES1, RARRES2, RASD1, RASL11A, RASL12, RBFOX3, RBM38, RBP1, RBP7, RBPMS, RBPMS2, RCAN2, REEP2, RGCC, RGN, RGS16, RHOB, RLN1, RND1, RND3, RNF122, RNF39, ROR2, RPRM, RRAD, RRAS, RRM2, S100A14, S100A16, S100A2, S100A4, S100A6, S100A8, S100A9, S100B, S100P, SAA1, SAMD5, SCARA3, SCD, SCGB1A1, SCGB1D2, SCGB2A1, SCGB3A1, SCNN1A, SCNN1G, SECTM1, SELE, SELENOM, SERPINB1, SERPINB5, SERPINE1, SERPINF1, SERPINF2, SERPING1, SERTAD1, SERTM2, SFN, SFRP1, SGCA, SGCE, SGK1, SH3BGR, SH3BGRL, SH3RF1, SLC12A4, SLC14A1, SLC15A2, SLC16A5, SLC22A17, SLC22A3, SLC24A3, SLC2A3, SLC2A4, SLC2A5, SLC7A4, SMARCD3, SMIM10, SMOC1, SMTN, SNAI2, SNCG, SOCS1, SOCS3, SORBS1, SOX15, SOX17, SOX7, SPARCL1, SPART, SPEG, SPOCK1, SPOCK3, SPON1, SPRY1, SRARP, SRD5A2, SRGN, SRPX, SSTR1, STAC, STAC2, STEAP3, STING1, STOM, SVIL, SYDE1, SYNM, SYNPO, SYNPO2, TAGLN, TAMALIN, TCAP, TCEAL2, TCEAL7, TCF21, TCF7L1, TDRD1, TENT5B, TFCP2L1, TGFB1I1, TGFB3, TGFBR3, TGM4, THBD, THBS1, THSD4, TIMP1, TINAGL1, TINCR, TIPARP, TK1, TMEM132A, TMEM158, TMEM176B, TMEM200B, TMEM220, TMEM252, TMEM35A, TMEM45B, TMSB15A, TMT1A, TNC, TNFAIP2, TNFAIP3, TNFRSF12A, TNNC1, TNNT1, TNS1, TNS4, TOP2A, TP63, TPM1, TPM2, TPSAB1, TPSB2, TPX2, TRIM22, TRIM29, TRIP10, TRIP6, TRPV4, TSPAN13, TSPAN18, TSPAN2, TSPAN7, TUBA1A, TUBA4A, TUBB6, TWIST2, UBA7, UBE2C, UBE2T, UPK1A, UPK3A, VAMP5, VANGL2, VCL, VGLL3, VILL, VSIG2, VSIR, VSTM2L, VSTM4, VTCN1, VWA5A, WFDC1, WFDC2, WIF1, ZC3H12A, ZFP36, ZFP36L1, ZFP36L2, ZNF185, ZNF467, ZNF516, ZNF655, ZNF853, ZYX

Column: Table_1.xlsx-Table_S5-3_key_modules
Caption: from these significantly enriched terms/pathways, named candidate FRG set #1 ( Figure 2A ; **Supplementary Table S1**)  Click here for additional data file
Genes (242): AAAS, ABCC2, ACAD10, ACAD9, ACP3, ACSBG2, AGAP3, AGER, AKR1D1, ALOX12, ALOX12B, AMH, ANKZF1, ANO7, ARHGEF16, ASPDH, ATAD5, ATP6V1B1, AURKA, AURKB, B3GNT4, BAK1, BBS1, BGLAP, BIRC5, BMP6, BRCA1, BRCA2, CAPN10, CCDC66, CCNA2, CCNB1, CCNB2, CCNE1, CCNE2, CDC20, CDC42EP5, CDK1, CDK9, CEBPG, CENPF, CHEK1, CHEK2, CHKB, CHRM1, CLCN2, COQ4, CPT1B, CROCC, CRTC1, CRYM, CSAD, CSPG5, CTSV, CUBN, CYP2C8, CYP2D6, CYP2D7, CYP2E1, CYP46A1, D2HGDH, DAXX, DDIAS, DDX17, DDX39B, DDX47, DDX5, DECR1, DGAT2, DGKQ, DHRS2, DIO1, DRD4, E2F1, E2F2, ECHDC2, ELOVL6, ENO1, EZH2, FADD, FADS3, FANCC, FANCD2, FMOD, FOXM1, FPGS, FZR1, GHRL, GLMN, GNRH1, GP6, GRB7, GRIN1, GTF3C5, GTSE1, HELLS, HILPDA, HINFP, HIP1R, HMGB2, HNRNPD, HNRNPM, HRK, HSD17B3, HSF4, HTRA2, IFRD1, IL36G, IL36RN, IL37, IL4, ING4, ING5, INPP5E, ITGA2B, KAT2A, KLKB1, LDHA, LEMD2, LPIN3, LRSAM1, LTC4S, LUC7L, MAP3K11, MC1R, MDM4, MEF2B, MELK, MFF, MIOX, MKS1, MPV17L, MRI1, MST1, MSTN, MTHFD1L, MYBL2, NADSYN1, NAPSA, NDST2, NEIL1, NFKB2, NMU, NOXA1, NPC1L1, NPHP3, NPPA, NSMCE2, NUP85, NUSAP1, OBSL1, OGG1, OGT, PAM16, PARP10, PARP2, PASK, PAXBP1, PCK2, PCNA, PCSK9, PDSS1, PIAS4, PIDD1, PLA2G4B, PLA2G6, PLCB3, PLCH1, PLEKHN1, PLIN5, PNMA3, POU6F1, PPOX, PRICKLE4, PRR14, PSPH, PTGES2, QDPR, RAD52, RAD54L, RAD9A, RAE1, RBCK1, RBM10, RBM5, RDH13, RHOT2, RNPS1, RRM2, RTKN2, SAP30BP, SCLY, SFPQ, SGK2, SHMT1, SHMT2, SIRT3, SLC16A8, SLC22A13, SLC26A1, SLC2A8, SLC7A11, SLC7A4, SLC7A9, SOX11, SRD5A1, SRSF6, STARD3, STK11, STK25, STMN1, STX4, SUCNR1, SULT1A2, SULT1A3, TARBP2, TCF3, TFAP4, THEM4, TIA1, TK1, TLR9, TMEM132A, TNFRSF14, TOP2A, TPX2, TRAF2, TREX1, TRPV1, TUBE1, TYMS, UBE2C, UBE2T, UCP3, USF1, XPA, XRCC1, ZC3H8, ZCCHC3, ZNF205, ZNF346, ZNF419

Column: Table_1.xlsx-Table_S6-Nodes_of_PPI_network
Caption: from these significantly enriched terms/pathways, named candidate FRG set #1 ( Figure 2A ; **Supplementary Table S1**)  Click here for additional data file
Genes (81): AAAS, AKR1D1, ALOX12, ALOX12B, ATAD5, AURKA, AURKB, BIRC5, BRCA1, BRCA2, CCNA2, CCNB1, CCNB2, CCNE1, CCNE2, CDC20, CDK1, CENPF, CHEK1, CHEK2, CHRM1, CYP2C8, CYP2E1, DGAT2, DGKQ, E2F1, E2F2, ENO1, EZH2, FADD, FANCC, FANCD2, FOXM1, FPGS, FZR1, GNRH1, GTSE1, HNRNPD, HNRNPM, HSD17B3, INPP5E, LDHA, LPIN3, MDM4, MELK, MTHFD1L, MYBL2, NMU, NSMCE2, NUP85, OGG1, PARP2, PCNA, PIDD1, PLA2G4B, PLA2G6, PLCB3, PSPH, RAD52, RAD54L, RAD9A, RAE1, RBM5, RNPS1, RRM2, SHMT1, SHMT2, SRD5A1, SRSF6, STMN1, SUCNR1, TK1, TNFRSF14, TOP2A, TPX2, TRAF2, TYMS, UBE2C, UBE2T, XPA, XRCC1

Column: Table_1.xlsx-Table_S7-21_ferroptosis-related_hub_genes
Caption: from these significantly enriched terms/pathways, named candidate FRG set #1 ( Figure 2A ; **Supplementary Table S1**)  Click here for additional data file
Genes (21): AURKA, AURKB, BIRC5, BRCA1, CCNA2, CCNB1, CCNB2, CCNE1, CDC20, CDK1, CHEK1, CHEK2, E2F1, E2F2, FANCD2, FOXM1, MYBL2, NUP85, RNPS1, TYMS, UBE2C
